Paper: PMC12697583
Gene lists read by software from the paper's tables and supplementary files (Rummagene). Names were converted to human gene symbols, whatever the organism studied; row order is not kept.

Column: SVI2-5-e001813.nxml-Table_1-Extracranial_EC_gene
Genes (32): ADAMTS7 VASH1 ACKR1 ITLN1 COL4A1 IL2RG NR1H3 SULF1 IL2RB NOTCH2 VWF TLR7 GAS6 PECAM1 PFKFB3 SPARCL1 APLNR CDH5 NOTCH3 SASH1 MPZL2 EDN1 TJP1 CD34 AOC3 COL4A2 TIE1 PLAUR FGF18 PLVAP PRCP KDR

Column: SVI2-5-e001813.nxml-Table_2-Intracranial_EC_gene
Genes (11): COL4A2 EDNRA DSP HDAC9 HOPX NOTCH3 RSPO3 COL4A1 SCN3B FGA RNF213
